Paper: PMC7018817
Gene lists read by software from the paper's tables and supplementary files (Rummagene). Names were converted to human gene symbols, whatever the organism studied; row order is not kept.

Column: 41598_2020_59412_MOESM1_ESM.docx-0-Proteins_in_dataset
Caption: pathways in Ingenuity Pathway analysis (IPA) software and these are displayed in Supplementary Fig. **S1**  Supplementary material
Genes (9): ACADVL ATP5F1A COX5B IDH3A LAMA2 LAMB1 NDUFB5 NDUFV2 OXCT1

Column: 41598_2020_59412_MOESM1_ESM.docx-1-Proteins_in_dataset
Caption: pathways in Ingenuity Pathway analysis (IPA) software and these are displayed in Supplementary Fig. **S1**  Supplementary material
Genes (6): ACAA2 ACADVL ACO2 DLST PDHX UQCRC1

Column: 41598_2020_59412_MOESM1_ESM.docx-2-Proteins_in_dataset
Caption: pathways in Ingenuity Pathway analysis (IPA) software and these are displayed in Supplementary Fig. **S1**  Supplementary material
Genes (8): ACAA2 ACADVL ACO2 ATP5F1A IDH3A NDUFV2 PDHB UQCRC1

Column: 41598_2020_Article_59412.nxml--Gene_name
Caption: been only one previous proteomic study examining the effect of CG on the muscle proteome**3**  Genes pertaining to proteins identified which were identified as commoly expressed in this study and in transcriptomic gene expression studied as differentally expressed genes during compensastory growthKeogh et al.14PDHBIDH3ANDUFV2NDUFB5Keogh et al.39SERPINH1O Connor et al.11PSMB7EDF1RPLP0ACAA2ACADVL
Genes (37): ACAA2 ACADVL ACO2 ANXA1 ATP5ME ATP5PD COQ9 COX5B DLST EDF1 EEF2 FGG IDH3A LAMA2 LAMB1 LAMB2 LAMC1 LRRC2 METTL14 MYH4 NDUFB5 NDUFV2 NIPSNAP2 OXCT1 PDHB PDHX PGM2 PNP PSMB7 RCC1 RPLP0 SDHB SERPINH1 TAGLN2 TF TKT UQCRC1

Column: 41598_2020_Article_59412.nxml--Reference
Genes (10): ACAA2 ACADVL EDF1 IDH3A NDUFB5 NDUFV2 PDHB PSMB7 RPLP0 SERPINH1
